Paper: PMC7348746
Gene lists read by software from the paper's tables and supplementary files (Rummagene). Names were converted to human gene symbols, whatever the organism studied; row order is not kept.

Column: cells-09-01435.nxml--H3K4me3
Caption: upstream regulators modulating gene expression changes observed in IUGR islets in our transcriptome datasets (**Table 6**)  Critical upstream regulators identified in transcriptome datasetsUpstream RegulatorFOXL2ELK1ETS1NKX2-5BCL6CEBPACEBPBPAX7SOX4HNF1B10-wkFLI1CDX2SOX10EBF1SOX9MITFNANOGTCFTHRBELF3ERG
Genes (10): ELF3 ELF5 ERG ETS1 ETV1 ETV2 GABPA MEIS1 OLIG2 SMAD4

Column: cells-09-01435.nxml--2-wk
Genes (21): BCL6 CDX2 CEBPA CEBPB EBF1 ELF3 ELK1 ERG ETS1 FLI1 FOXL2 HNF1B HNF4A MITF NANOG NKX2-5 PAX7 SOX10 SOX4 SOX9 THRB
